Paper: PMC5537269
Gene lists read by software from the paper's tables and supplementary files (Rummagene). Names were converted to human gene symbols, whatever the organism studied; row order is not kept.

Column: 41598_2017_Article_7172.nxml--Target_Gene_Name
Caption: MicroRNA miR-**1**  MicroRNA miR-125a-5p target genes of interestCCR2BAK1NAIF1TNFSF4FOXD2KLF13IRF4MCL1IL6RETS1BCL2BCL2L2TNFRSF1B (TNFR2)KLF3SMAD4IL16STAT3CASP2IKZF4FOXP3
Genes (16): BAK1, BCL2, BCL2L2, CASP2, ETS1, FOXD2, IKZF4, IL16, IRF4, KLF13, KLF3, MCL1, NAIF1, SMAD4, STAT3, TNFSF4
